Paper: PMC13603888
Gene lists read by software from the paper's tables and supplementary files (Rummagene). Names were converted to human gene symbols, whatever the organism studied; row order is not kept.

Column: v1.xml-Table_1-Gene
Genes (6): APOA4 CAVIN2 EZR FGA SERPINA1 SRGN
